Paper: PMC10827242
Gene lists read by software from the paper's tables and supplementary files (Rummagene). Names were converted to human gene symbols, whatever the organism studied; row order is not kept.

Column: media-2.xlsx-Table_S2-Unnamed_21; media-2.xlsx-Table_S3-Unnamed_5
Genes (5): FAHD1 HAGH MEIOB MRPS34 NUBP2
